Paper: PMC6944722
Source: Rummagene, which extracts columns of genes from supplementary tables. Genes are given as human symbols even where the study used another organism, and not in the table's order.

Column: 40169_2019_254_MOESM1_ESM.xlsx-Normal_vs_MCT-Unnamed_3
Caption: dataset “GSE7869” which includes renal cysts in different sizes; small cysts (SC) less than **1**  Additional file 1
Genes (470): TNC, HLA-F, TPSAB1, SLC7A5, CPNE4, ZNF862, FRMD3, SLC28A1, RTP4, GLUD1, SYMPK, GAS2, AKR1B10, MAP3K12, TCAIM, UAP1, KNG1, LTF, ACOT12, OSBPL6, AGR2, LONRF1, COMP, C22orf15, ACAA1, CEL, SH3GL2, HPGD, CDCA7L, MMP7, ATP5MF-PTCD1, EPHA7, MRPL35, ZYG11A, STMN4, AMPH, SFRP4, MAP7D3, TGFBR1, CHD3, C1QTNF3, LDHD, ALAD, CLDN5, NASP, AKR1A1, CCDC146, SDHC, FBXW12, CCBE1, PRLR, TSPAN13, MT1F, ST20-MTHFS, HABP2, SH3YL1, ARMC8, MME, CXCL6, ZGPAT, ISOC1, RNF152, ARMC9, ARL4A, MYO7A, DOK6, MNS1, PCGF3, RAB2A, SLC5A12, LIN7A, STRADB, ALMS1, ABCC3, PROM1, CHP2, PBLD, DMRT2, MAOB, ATP6V1C2, CES3, NEBL, AKR1C1, ETFBKMT, TSPO, AFM, SBF2, AKAP10, PANK1, RUNDC3B, HMMR, TMEM63A, PTEN, TEFM, FIBIN, AP5M1, CPA3, DCLRE1C, LIMS4, ETV1, NR4A3, ASPA, WNK3, RARRES1, HECW1, NIBAN2, VCAN, FTCDNL1, SLC41A1, PLEKHB2, TRIM22, ANGPT1, ISG20, AOC1, SLC34A3, OGA, FBXL5, ZNF654, PDE1C, OR52A1, KCNH6, ORAI2, SLC7A7, RASSF2, PPM1L, TNFRSF11B, TPCN2, CAVIN3, TMEM161B, SFRP2, NICOL1, DPYS, IGSF5, CYP17A1, QDPR, XPO1, GLT8D2, RIDA, PNISR, PRKAA2, HSPD1, COA1, CFLAR, ATP8B1, TMEM163, GPR171, DRC11, GLRX3, GPR143, MAF, AGRN, ARHGAP24, CPED1, NXPH2, CRISPLD1, PSMF1, SMIM14, EAF2, AK7, LEAP2, SLC12A6, GLRX, ALDH3A2, NLRP1, A1CF, IL7R, BGN, NUCKS1, DMGDH, ZNF160, ACSM3, P4HA1, CRACR2A, SAR1B, CR2, WT1, SCG5, DBT, FECH, CA2, ANXA1, CNR1, FUOM, ENKD1, TACO1, CKLF, EFEMP1, SMYD2, BKGD, SAA2, BCOR, TINAG, IDNK, PEX1, PERP, HLA-B, ATP6V0D2, SORD, NSD1, MIB2, ESRRG, AMBP, ALDH1B1, MS4A7, DNAJB9, ASB9, KCNN2, HGD, ABHD17B, ESPL1, FAM185A, VWF, SLC4A1, PEPD, RAB11FIP3, KDM5B, S100A13, CCND2, CDH6, CTHRC1, PLCG2, BCL10, HLA-DPA1, FUT6, MTFR1, CNDP1, TRIM6, ATF7IP, ANKRD36, FHL1, GLYAT, DCAF13, TLE1, GCLM, PDCD6, FAM171B, ITM2C, GGH, AKAP19, CEACAM1, ACADM, ERICH4, MT1G, SLC23A3, ETNPPL, EFHC1, IFI44L, MTRR, VWA8, SCGN, SSBP4, N4BP2L2, KHK, CDK11A, ZBTB20, HS6ST2, SAT2, MAP3K13, ATXN1, HAO2, BCO2, EEF1A1, LYRM7, IFI6, PRODH2, APOBEC3C, KCNJ3, GFM2, UBXN2A, FDX1, C3, ACO1, TIMM8A, CTH, GOLGA7, LACTB2, ALB, TPSB2, SLC35E1, ACSL1, EHHADH, TRIM71, ZC2HC1A, SKIDA1, LAYN, ENOSF1, VPS13C, DLGAP2, ISM1, TNRC6B, ACKR4, TRA2A, TMSB10, SPRY1, ALDOB, ANKIB1, RAB29, DOCK11, RPS21, PLD1, REG1A, HSPH1, CLEC5A, DDB2, TRIO, ACOT13, HHAT, TBC1D16, CARNMT1, CAPN6, ACSL5, ACSM2B, GRPEL1, MTTP, KCNT2, KMO, SLC26A9, SLC25A5, ATP5MG, PHGDH, ALS2, TNIK, FNBP1, ACKR1, GATM, TDP2, SLC13A1, SLC4A4, HADH, SLC23A1, AGXT, DCP2, TMLHE, ACOX1, HIBCH, PRKCE, SLC13A2, SLC6A2, FAM151A, CLIC6, FRMD7, ALDH6A1, ADGRF5, SLC6A13, PROCR, SLC25A42, TRAF3, WDR19, MCUR1, COL10A1, SLC25A48, SLC30A8, PIK3C2A, GOLM2, RABEP1, CD109, PHYH, ALDH8A1, NLN, AGR3, VCAM1, HRCT1, GK, BORCS7, CALM1, SORBS2, TGFB2, DLGAP1, NLRP3, ATP6V1G1, SORCS1, PLCB4, ANKRD46, ADGRV1, ST13, ANKRD36B, CYP27B1, CIMAP1B, ANK3, CTSV, RDH12, GRHPR, CBX6, ALPL, ACADSB, TIAM1, LRRIQ3, CHUK, ADTRP, UPP2, GNB5, LCN2, CXCR4, UNC93A, SERPINA3, EPB41L3, GCH1, TUSC3, CLU, GGACT, VIM, SGPP1, HBA2, UPB1, PTPRF, FAABTP, LAMA3, PLEKHA5, RNASE6, PDZK1, RNASET2, SSRP1, KL, L2HGDH, HEPACAM2, SBSPON, GATC, LAMTOR5, UPK3BL1, TAS2R4, HSPA12A, SLC2A5, GLDC, SDE2, CAPN3, GLS, FGL2, MYCN, TNMD, RGS10, DDC, NXN, TPMT, ARSF, FABP1, MTCH2, SLC17A5, KCNK10, NBL1, PRSS33, ASB15, OPTN, CLNK, SMAD6, ANTXR1, SMPDL3A, REEP6, GPX8, PSPH, G6PC1, ANGPTL3, CHPT1, GSTT1, PDPR, JUN, KLHL24, CBFA2T2, TRMT13, RAB27B, BHMT, VAT1L, NDUFS1, SLC2A2, C19orf12, DNAJC6, SPATA31F3, PNO1, GDPD3, EDN1, WFDC2

Column: 40169_2019_254_MOESM1_ESM.xlsx-SC_vs_LC-Unnamed_3
Caption: dataset “GSE7869” which includes renal cysts in different sizes; small cysts (SC) less than **1**  Additional file 1
Genes (624): LRFN3, PSMA5, CD274, DUSP7, PLXNA1, ARHGEF26, NUDT19, C6orf120, ACOX3, THRA, THSD7A, TANK, REST, DCTN4, PLA2G5, IER5L, ABCA1, PTGES, GPAT3, HMGCS2, SLC35F5, TM9SF4, RBMS3, NUDT11, DTD2, TSPYL1, SRPK2, CHD2, SMIM14, ALG1, PSMG1, SPTSSA, YWHAE, DSE, TPP2, RFT1, COL8A1, G6PD, OSTM1, NNT, ANKIB1, HIKESHI, MNS1, MRGPRF, VCAN, TMX3, GART, TBX19, TMED2, FAAH2, RAD1, PODN, MCTS1, PLXDC2, ST14, NOL11, DORIP1, SORCS2, SDC2, KIFBP, NUFIP2, TLR4, MTAP, FGF18, ADGRD1, LYRM4, GSDME, PI4K2A, SAMHD1, SRPK1, UROD, KCTD18, PPP1R12A, RASD1, EXT2, TMEM181, TP53RK, WNT2, CCDC80, CDH16, CAND1, LDLRAD3, NTNG2, ORMDL1, ALG5, RGMA, ATIC, CHST9, ZBED2, RFC4, MED14, EIF2S1, CDK8, DCUN1D5, SLC4A1AP, HRK, CD109, TBC1D14, RINT1, HLA-DQB1, DNAJB1, FECH, SLC4A1, ALG10, SETD4, HTR2B, TIMP3, C1QBP, SULT1C2, EIF3M, TAFA5, TBC1D24, NAV1, UBXN2A, HNMT, NBPF10, MFSD11, RAB29, LRRC40, HACD3, GALNT3, ANGPTL1, CXCL12, ACBD5, KLHL7, PKD2, TOR1AIP1, ELOVL4, CHPF2, SNX7, CPT1A, SLC30A6, ALG6, SLC35G1, INMT, IER3IP1, KLHL42, DDX6, ACOX1, DKK1, DEGS1, SDAD1, NBPF20, ZFHX3, CBLN4, C1S, JAG1, NSMCE4A, PDZD8, TMEM165, PSMD7, NRBF2, SAR1A, NBPF1, SHB, LUM, MREG, NAGA, HNRNPC, PPM1A, TFB2M, DIPK1A, DPYSL2, ACKR2, VKORC1L1, PSMB4, ZNF264, C11orf24, FRMD4A, SLC6A13, PDZK1, SERPINB2, SNAP23, COBLL1, ZCCHC2, SNTB2, CEP78, AOX1, C10orf88, MCM6, TMEM68, WDR44, RPP25, TOMM22, GDE1, GCLC, ADCY9, FBXW2, SLIT2, FOXO1, NHSL1, SLC35B4, TTPAL, POGLUT2, GAS7, MRPS10, BTF3L4, EDEM3, PDE9A, SLC26A2, PRPS2, MRPL13, SGCD, SEL1L, SH3PXD2B, HBB, MBD4, SCYL2, APOOL, KPNA3, GCLM, PLBD2, YIPF5, PSMD1, STAT4, NUP54, UBA3, FGF9, NFIB, MID1, PSEN1, KATNAL1, SNURF, ARMC2, BCAT1, IP6K2, CHFR, RUSF1, GPR161, MKRN1, SLC35C1, BEX5, COL5A2, MAPK1, CD248, TAF8, MBTPS2, MRPS22, PPP2R5E, GTPBP8, HYCC1, CPSF3, LRCH3, SOAT1, GPSM2, FBXL20, CLDN3, CCDC69, TMEM254, SEC24D, MAP1B, SLC33A1, ECHDC1, ELMOD2, TGIF2, CPSF6, SSR3, PRELID3B, DCLRE1B, CRLF1, ITGB5, CELF2, LAMB3, TK2, FASTKD2, LRATD2, AGPS, XPO7, NUFIP1, SEC23A, NBPF26, ME1, ACAP2, CXCL3, TSEN15, SLC41A2, DHRS2, SPATS2L, AP1M1, BMP1, SLC30A7, RANBP9, NID1, VDR, HIRA, HDIP1, GRAMD1C, ABHD5, HSPA4, ADAM10, ZNF652, XYLT1, SPPL2A, QRICH1, MPLKIP, RIOX2, RNF144B, ACVR1, WASHC5, TMEM64, CDH11, SNED1, EVC, ABL2, FTSJ1, ZCCHC24, FAF2, CXADR, FAM114A1, FAXC, ZNF503, TTC39B, PSMD5, AAGAB, VTA1, UTP11, ERGIC1, EPHB2, CTR9, COX18, DNER, PCF11, ADA, TNXB, PDGFRA, ATL3, CRIPT, PSMB1, TRPV2, CLEC4M, DENND10, RPS6KA3, MST1, MRPL19, LPAR1, CARD6, SPIN3, CKAP4, FBXO32, GGH, RIT1, MCPH1, AMMECR1, ACTR8, PSMB6, GOLT1B, ZBTB47, TTC39C, SLC31A1, KCTD20, REEP3, EZR, HEATR5A, MAP1A, DCPH1, CYP2J2, FCGBP, NCBP1, GEMIN5, CDKN2B, KCTD3, KPNA1, CDC27, MXRA7, PRPF18, LMF1, PDE12, CGAS, TOR1B, CTSC, BBOX1, UGGT1, TFF3, B3GNT7, GASK1A, THOC7, FEM1A, FBN1, FAM219B, TMT1A, DNAI7, NDC1, HIPK2, ROR1, GNG12, YWHAB, KIAA0930, PRRC1, TRIM32, PCDHA1, ADAMTS15, MINPP1, FBXO22, RAB35, SEC61A1, LRR1, CIBAR1, MAL, SAR1B, PLD1, VAT1L, BCOR, NDUFB8, PAX8, EPS8L1, MGAT2, TMTC3, RECK, AKAP9, TSLIG3C, ANKRD12, TMEM196, COL6A1, CLMN, TMEM138, ECM1, PCSK5, GALNT7, SNAPC3, TSC22D1, STK38, SEC22C, SYK, TNFAIP3, CTSZ, GFPT1, VANGL1, PPIE, RPN1, CDCP1, TMED7-TICAM2, ITGB1BP1, SMPDL3A, PHGDH, CAPZA2, DHX8, GALNT13, MAN1A2, GREM2, PON1, BCCIP, VGLL3, EIF4EBP2, FSTL1, LOC100996696, SLC25A46, WIPI1, GLRX3, IDE, DBN1, ADAMTSL1, IL13RA1, KDELR3, ARHGAP21, RDX, KLF13, ATP1A1, TM2D1, PDIA4, PPP1R14C, EPB41L5, ADAMTS2, COA7, TMEM33, ZNF704, TRIM13, MAN1C1, GPCPD1, HSD17B8, MMP19, GATA6, RHOQ, AP5S1, APPL2, CDC50A, ST6GAL1, STK17B, EPCIP, UNK, RFC5, CREB1, TMEM117, CACNA2D1, QNG1, GGCX, LYPD1, PGGT1B, CCDC180, ENPEP, BBS7, FXYD2, GLI3, CAB39L, INTS12, ARHGDIA, SLC66A3, SLC30A4, SHISA2, EDN1, SLC9D1, NECTIN3, KLK7, TSPYL2, FADS3, TRMT61B, GRTP1, RAB17, UEVLD, TSPAN5, CMPK1, ZXDB, PHAF1, POLH, ERI1, FAM3B, KDELR2, SEC14L5, MAGOHB, DLST, UTP23, TRNT1, SLC61A1, NIPAL2, FAIM, DIS3L, SFR1, SLC16A9, TMEM267, HPCAL1, CCN5, ZFHX4, LACTB, MED17, SINHCAF, VNN2, TRPS1, YTHDC2, DSEL, SNX21, AXL, UBE2D1, SATB2, CDC42, HDGFL3, CADM3, ELOVL5, PRELP, KLK6, POLDIP3, TRIO, FSAF1, CALM3, SEMA3C, RRP36, TRAPPC12, INTS7, SRR, EWSR1, CLEC4E, CYP1B1, GOLGB1, APPBP2, KCTD7, RHOBTB3, MTMR2, ACO1, CYB561A3, FAM20A, CALU, ALDH1A3, SOCS5, NADK, HOXB2, GORASP2, ADRA2A, SSR1, EIF5A2, HEATR1, TMEM106B, RMC1, ANPEP, NMT2, UGT8, PIEZO2, S1PR2, FBLN7, CHP1, CCND2, CDH13, ADH1B, PGLS, ARF4, PLAA, ITGBL1, PIK3R4, SLC3A1, CBLL1, COL1A2, PTPRG, SFT2D3, LEPROTL1, SLC2A10, UCHL3, PCDH7, CTNNA1, GLIPR1, COPB1, KPNA4, NSFL1C, PCDHB16, ANGPTL2, FIGN, FXYD6-FXYD2, CHAC1, FRMD6, PPIC, NUP37, JUND, ADAMTS5, NCOA3, MYL12B, TMEM87B, PTPRS, DNAJC10

Column: 40169_2019_Article_254.nxml--GOID
Caption: were significant in the small and large cyst growth steps are shown in Table **2**  Transcription factor enrichment analysisVDRARPPARGKDM5BTP53MYBKDM5AEKLFFOXA1CEBPBPCGF2
Genes (22): CUL3, CTF1, SMURF2, COPA, WWTR1, PMF1, SEC23A, MT-ND2, AP1M2, EGFR, EDN1, PHAX, RPP30, RPL35, CACNB2, CITED2, CXCL9, TGFB2, ARF6, FBXW11, FABP4, TBL1X

Column: 40169_2019_Article_254.nxml--GOID_1
Caption: were significant in the small and large cyst growth steps are shown in Table **2**  Transcription factor enrichment analysisVDRARPPARGKDM5BTP53MYBKDM5AEKLFFOXA1CEBPBPCGF2
Genes (21): NCBP1, TAF9B, NRCAM, GSN, SEMA3A, DCAF7, PIAS4, OCLN, HSD17B8, EDN1, THRB, EIF1, TLE5, KDELR2, PPIE, ITGB5, PSMA5, MT-ATP6, ALDOA, FOXO1, POLR3C

Column: 40169_2019_Article_254.nxml--MCT_vs_SC
Caption: were significant in the small and large cyst growth steps are shown in Table **2**  Transcription factor enrichment analysisVDRARPPARGKDM5BTP53MYBKDM5AEKLFFOXA1CEBPBPCGF2
Genes (13): ZNF217, SOX2, CEBPD, FOXA2, CLOCK, SMAD4, NUCKS1, PRDM5, NFE2L2, HNF4A, SMARCA4, WT1, RELA

Column: 40169_2019_Article_254.nxml--SC_vs_LC
Caption: were significant in the small and large cyst growth steps are shown in Table **2**  Transcription factor enrichment analysisVDRARPPARGKDM5BTP53MYBKDM5AEKLFFOXA1CEBPBPCGF2
Genes (13): ESR2, VDR, ESR1, AR, SOX9, OLIG2, FOXA1, KLF4, NR1H3, KLF6, TCF21, MYB, CTNNB1

Column: 40169_2019_Article_254.nxml--Unnamed_3
Caption: were significant in the small and large cyst growth steps are shown in Table **2**  Transcription factor enrichment analysisVDRARPPARGKDM5BTP53MYBKDM5AEKLFFOXA1CEBPBPCGF2
Genes (12): SMAD4, STAT3, BRD4, HNF4A, TP63, ZNF217, SMARCA4, EBF1, TOP2B, SOX2, NFE2L2, CEBPD

Column: 40169_2019_Article_254.nxml--Unnamed_4
Caption: were significant in the small and large cyst growth steps are shown in Table **2**  Transcription factor enrichment analysisVDRARPPARGKDM5BTP53MYBKDM5AEKLFFOXA1CEBPBPCGF2
Genes (11): TP53, KDM5A, MYB, FOXA1, PCGF2, PPARG, KDM5B, CEBPB, KLF1, AR, VDR
